Paper: PMC8897451
Source: Rummagene, which extracts columns of genes from supplementary tables. Genes are given as human symbols even where the study used another organism, and not in the table's order.

Column: 41598_2022_5198_MOESM3_ESM.doc-0-Name_of_the_Gene
Caption: Initially, genes under the study ACAT**1**  Supplementary Table 1
Genes (13): ACAT1, APOB, APOE, CYBA, FAS, FLT1, LDLR, MMP9, PCSK9, REST, SH2B3, SORT1, TIMP1
